Paper: PMC6559303
Gene lists read by software from the paper's tables and supplementary files (Rummagene). Names were converted to human gene symbols, whatever the organism studied; row order is not kept.

Column: ijmm-44-01-0240.nxml--Primer_name
Caption: the 2-ΔΔCq method (18) with normalization to the control. Primers used are listed in **Table I**  The sequences of primersGAPDHE-cadherinVimentinMMP-9TIMP-2miR-490-5p-RTmiR-490-5pTNKS2MAP3K9NUFIP2CLCC1ABCC2
Genes (7): ABCC2, CLCC1, GAPDH, MAP3K9, MMP9, NUFIP2, TNKS2
